Paper: PMC4405185
Source: Rummagene, which extracts columns of genes from supplementary tables. Genes are given as human symbols even where the study used another organism, and not in the table's order.

Column: v1.xml-Table_2-Unnamed_2; v1.xml-Table_4-Locus
Genes (6): FSTL4, PLEKHG4B, PLXNC1, RAB27A, SLC6A11, TAF1B
